Paper: PMC7240846 (part 1 of 2)
Source: Rummagene, which extracts columns of genes from supplementary tables. Genes are given as human symbols even where the study used another organism, and not in the table's order.

Column: CTM2-10-319-s001.xlsx-LUAD_VENN-PD-1; CTM2-10-319-s001.xlsx-LUSC_VENN-PD-1
Caption: Supporting Information  Click here for additional data file
Genes (1223): CHST11 PSTPIP1 KLRC3 TNIP3 SLC16A6 TNFRSF4 STAB1 HLA-DOA IKBKE PTK2B TNFRSF18 GPR82 GRK6 GPR132 KLF12 GATA3 IL2RG ZNF804A FCHSD1 APOBEC3D RIN3 SP110 SAA2 U2AF1L4 VPREB3 TRAF3IP3 SRGN PSTPIP2 HTRA4 MCOLN2 OAS2 NCKAP1L OSCAR DPF3 CD33 DCANP1 ASB2 DYSF CCR6 GIMAP6 GNA13 BEST1 LY96 CTLA4 HLA-DRA FPR3 HLA-DMB PTGIR TLR10 CD300A CLEC4C CD3D TMEM121B GRAP2 NAAA PYHIN1 FCRL2 TRARG1 PLA1A EPHB6 ST8SIA1 CST7 LAP3 ZNF296 SIPA1 ARHGAP9 NAGK IFI16 SIGLEC8 LAPTM5 FNDC9 CLEC12B TMEM150B WNT6 SNAI1 TXLNB WDFY4 AKNA KLRC4 TSPAN32 PPP6R1 SERPING1 LPAR5 CD244 PPARGC1B CFLAR ANKRD55 VAMP1 GJD3 STAT1 MOV10 PRKCB CALHM6 CD37 HIVEP3 SLC7A7 NLRC5 DNAJC5B WT1 CACNA1I GPR25 LRRC25 NLRP6 GZMM RAB30 RUBCNL FSD1 MYO9B TTBK1 SOWAHD PRAM1 DAZL FCER2 MPO GP1BA ICOS P2RY12 ZC3H12D DNAH8 IL2 STK4 MEFV SLC2A5 CD209 RBP5 CTSS TNFSF8 PIF1 TNFRSF8 NIBAN3 PACSIN1 THEMIS GRIN3A IKZF1 EPSTI1 GAL3ST4 IL2RB GPR31 SLFN12L FAS HCK SCLT1 LILRA4 AICDA SP140 XIRP1 IRAG2 CCND2 IL2RA LEF1 IRF5 CALHM2 ICOSLG TUBB6 TIFAB OASL RAB3IL1 SELPLG RTN1 PARP9 FBXO10 ASGR2 LTB SP140L SH2D1B MSL3 TAPBP UBE2J1 HLA-DOB CD300LF GBP5 CHRNA6 CDHR1 HEATR9 MAP4K1 PIK3R6 GZMK CACNA1A SLC25A53 DLGAP3 FYB1 CD5 RASSF4 CCL5 CADM3 KCNN3 EHD1 XAF1 PML TOX2 MGAT1 TMEM86A C1R PGLYRP2 FCER1G TRAT1 PRKD2 KCNA3 GCH1 MPEG1 LHFPL2 IL10RA PRKCQ IFIT3 PIK3CD SLC37A2 MT2A GPR141 SAMD9 IL1B CCN4 PLA2G4C JAML LYZ PSME2 ZNF683 KLRG1 CCR1 CHIT1 ADAM19 KBTBD8 TRIM69 GFPT2 GIMAP4 MFNG BIRC3 CXCL12 OPTN BLNK SUSD3 KIRREL2 PBX4 CD101 IL18BP SLC1A3 RENBP FLT3LG SAMSN1 NKG7 CD70 TAP1 SPI1 GPBAR1 CHFR NEU4 RAB8A EPB41L2 SLFN11 CD8B TRAF3 ASPHD2 TNFRSF14 KCNJ10 MCHR1 STK10 HAPLN3 SPIC FMNL1 SEMA7A CD1D TARP DUSP2 GIMAP5 COL6A2 GIMAP2 BHLHE41 STAP1 FCGR2B CCR8 GRIP2 IL18R1 GLIPR1 PVALB LIMD2 FAM78A CPXM1 CD28 JAK3 CLEC2D IRF9 PROX2 MT1H CAPG KLRC1 TMEM266 RGS10 TPTE2 IL12RB1 FGD3 HCLS1 SIGLEC9 SELL UAP1L1 KLHL6 CLEC12A PARP15 PLA2G7 ADGRE1 ARHGAP25 PLXNC1 MAP7D3 CD3G IL16 AIF1 CXCR5 LRRC8C CYLD MS4A6A CXCR6 TYROBP HS3ST3B1 IL12B GGTA1 STX11 HAMP CD22 FGD2 TSPAN33 HLA-DRB1 NOD2 HOXA1 CYP4F22 GAB3 SERPINA9 CD40LG DTHD1 KMO ADGRG5 ITK INTS6L CD72 SYNE3 LST1 CD2 XCL2 TBC1D4 NTNG2 FCMR TFEC SIGLEC1 CEACAM21 CD27 THEMIS2 SHKBP1 GBP7 GPR155 LYPD5 MDGA1 ABCA9 JSRP1 GNAI2 CD226 CRB2 KLRB1 CLNK TRIM14 UBE2E2 PRKCG ESR2 RIPOR3 CD53 LIME1 KIR3DL2 STAMBPL1 CLEC2B PIK3R5 APOL2 SH2D3C PTPN1 APOL3 BIN2 BTN2A2 GFI1 CCR4 BCL2A1 RASGRP2 LILRB3 RASAL3 TMEM156 TMEM131L CD4 SNX10 FCGR1A FUOM NLRP3 STAT4 P2RX5 CCL18 MFSD1 CLEC6A NCF4 LAG3 ENTPD1 LPXN APBB1IP CD79A TMEM176B KRT36 SLC15A3 OR4C6 CCL3L1 CLEC10A PALD1 GRM2 PCED1B CARD16 ABI3 ZBTB46 TDO2 FUT7 MAN2B1 CIITA CGAS POPDC2 TCL1A KCNH4 HLA-DMA FDCSP STAR S1PR4 SLAMF1 IL26 IFI27L2 RELT TIMD4 LTA HLX BTK PILRA MICAL1 HAAO FXYD7 SNAI3 CCL19 WNT10A RHOH INPP5D GBP1 EMILIN2 TREML1 P2RY8 OGFR KCNA2 CR1L DAPP1 ACP5 IL34 SH2D2A ETS1 SLC6A12 PHF24 MAF UNC13D ITGB2 IDO2 CTSW AGAP2 CD68 SNX20 SLC8A1 ZNF831 ITGB7 APBA3 PSMB9 IL23A WARS1 CSK FASLG C1QC IL21R FCRL5 SOAT2 MNDA OR52N4 SAMD9L ANXA2R SH3BP1 KCTD17 TVP23A CYBB LILRA6 STARD8 HLA-A RGS18 APOBEC3H CD180 PPP2R2B ACAP1 BTN1A1 CORO7 FGR KIF21B TAP2 APOE TIPE2 EVL COL6A1 KEL SP100 SYT11 TLR6 RAB39B NUP62 TYMP SSTR3 CR2 EMILIN1 SLC9A9 CARD9 GPR15 SH3BP2 NUGGC PLA2G2D IFFO1 ZCCHC18 BCL11B NFATC2 FCN1 TLR7 GMFG CCL4L1 RAC2 TMEM106A STAG3 DOK3 PDE4B FCRL3 APOBR ETV7 RUFY4 KCNK13 CCL4 UBASH3A STX4 LAIR1 FCGR2C HPS5 IL12RB2 FERMT3 SH2B3 MYO7A CBFA2T3 SCIMP FYN GMIP P2RX7 TIGIT TOGARAM2 CRTAM FMNL3 PTGER4 CCL21 ADA CLEC17A PLEK CCL1 HK3 TWF2 PPP1R18 DOCK8 RTP5 ACSM5 PNOC FCGR3A PSME1 GPR174 RARRES1 LILRA1 ITPRIPL1 DBH LGALS9 MYH7 BTN3A2 PLEKHF1 TLR9 GPR68 MAFB BOC MPP1 TNFAIP8 GM2A ACP2 TLR1 CCL3L3 ADORA3 SHISAL2A CXCL10 REC8 C1QB L1CAM IL4I1 NCF1 P2RY11 FPR1 NUP210 ENTHD1 PDE6G PARP14 MEI1 EAF2 MYO1F CYTH1 RAB8B SMTNL1 SOCS1 POU2AF1 C1S SARDH SLC18A1 JAKMIP1 JCHAIN TGM2 SLAMF7 SLCO5A1 VSIR HLA-C DTX1 SIGLEC10 STAT2 ISL2 PLD4 SLA PTPRCAP TNFRSF25 NELL2 RELL2 TRAF1 SECTM1 RESF1 PVRIG IRGM SLC12A3 IGDCC4 TLR4 GPR65 LPAR6 SYNGR3 OTOF SIRPA LILRB5 LILRB4 UTS2 ARHGAP15 ZBED2 HLA-DPB1 CSF1 LAIR2 CBLN3 LY86 PIK3CG MS4A1 DOK2 ITGAL MYBPC2 NLRC3 RAB33A KIR2DL3 MILR1 PDCD1LG2 VOPP1 TIAM1 TIMP1 LCK ITM2A HSH2D NEURL3 BCL2 TAPBPL EBI3 COTL1 PHF19 KLRD1 CCR2 ATP8B4 HTR6 CXCR3 MYO1G SKAP1 CXCR4 AKAP5 CR1 CD14 MMP9 TBC1D1 DERL3 C1QTNF1 FLT3 CCR7 EID3 GIMAP7 SAMD3 CFP TNFRSF1B BHLHE22 CXCL13 ITGAE IL17A TNFSF13B IL32 ZNF80 CD40 HRH2 CD52 CD160 PEAK3 GZMB MAPK11 CPNE5 LAT CD48 DSE ELL CPVL TLR8 BMP2K CRYBA4 CD86 MYH6 CD274 TNFRSF17 EVI2A CARD11 TNFRSF9 BFSP2 NRXN2 HLA-DQA1 IKZF3 TMEM140 BEND4 IL3RA CYSLTR2 APOBEC3F EXOC3L4 IFIH1 TBC1D10C DOCK2 NCR1 GLIPR2 KIR2DL4 RNF166 TMIGD2 ZDHHC14 LY75 PRKCH NMI PTGDS P2RX2 LOC728743 IRF4 CD247 GPSM3 PLCG2 TNFRSF6B GAPT SIGLEC14 JAK2 TCAF2 CEP128 TEX11 SMAP2 VNN1 GPR84 ANGPTL6 RGS19 SPHK1 IL15RA PSMA8 HFE RTP4 ANKRD44 TMEM229B CLEC7A GZMH CD163L1 SLFN14 PTAFR SH2D1A TRPV2 NTRK1 PTGS1 IL27 TREML2 PTPN22 GHRL NFKBIE ARHGAP45 BTLA MLKL DNPEP GIMAP8 IRF8 PARVB ARL11 SYK GBP6 CCDC136 KLHDC7B B2M VAV1 VSIG4 CD200R1 GNG2 KIR3DL1 CEP85L IL9R CLEC4E IDO1 APOL6 ZAP70 CD8A PTPRC MAST3 PPP1R16B PRDM1 APOC1 PLEKHO1 CORO1A DPEP2 ORAI2 DOCK11 CAMK4 MICB ITGAD PIPOX RNASE6 CD3E NFAM1 GPR183 LACTB PREX1 HAVCR2 NAIP MSC HASPIN POMC ITGA4 WNT10B NFKB2 PATL2 DOCK10 SIGLEC15 CD96 CCL11 PSMB10 SLCO2B1 SLC2A6 RHOG TAS1R3 ZEB2 GNGT2 POU3F1 TM6SF1 IGFLR1 COL19A1 CUX2 RAB37 TESPA1 GRK2 IFI35 GZMA FNBP1 PNMA3 TMEM52B RALGDS DEF6 CLEC4A KIF5C IL21 AMPD3 SIRPG FCRL1 CYTIP TAGAP UBD CPNE7 WIPF1 BTN3A3 PARP12 PROB1 IGSF6 ACRBP LAT2 IFI30 FOXP3 ARHGAP4 ICAM3 FCRL4 APOBEC3G CD163 P2RY6 MMP25 TCN2 TNFRSF13C GRB2 LILRA3 SIGLEC11 ZBP1 UBE2L6 CCL25 PAX5 TGFB1 TNFAIP2 SFMBT2 CYBA SPNS3 SPOCK2 HLA-DQB1 SIGLEC5 ZBTB32 ARHGEF6 SLC6A7 HTR7 RCSD1 IL24 XRN1 KLRC2 CARMIL2 ATP6V1B2 NAALADL1 P2RY10 HCST TNF CCDC71L APOL1 NIPAL4 SCML4 MCM5 RIPOR2 TNFSF4 POU2F2 CASP1 C1QA HLA-DQA2 RIC1 ARHGAP30 CSF1R PIK3AP1 LY9 STARD5 NLRP1 PSMB8 ATF5 SLC2A9 MMP12 PARVG NABP1 PLCB2 P2RX1 VAC14 RUNX3 CD38 KCNAB2 HLA-G ST3GAL2 GAS7 TMEM51 HLA-DPA1 LAX1 CEND1 WAS LGALS2 BTN3A1 IL18RAP GBP4 ITGAX CTSZ ANXA6 GCSAM MFSD12 ROBO3 CDK5R1 MYBPC3 GIT2 EFHD2 ITIH1 DENND1C LCP1 FCRLA GYPC GNLY SHD SEMA6B SAMHD1 EVI2B NECAP2 TMC8 PAPLN SGTB CSF2RA SIT1 TRAF5 SLC31A2 GPR18 MCUB P2RY14 STX1B PTCRA INSL3 RHEBL1 CEACAM4 SLAMF8 HVCN1 UBA7 RASA3 SIRPB2 G0S2 STAC3 TMEM273 CTSB EPB41L3 NXPE3 SEMA4D PIP4K2A MZB1 GRAP FOLR2 SAA4 EOMES NPL AOAH MAX LYL1 KLK1 ALOX5 EGFL6 FREM1 TRIM22 TRPM2 SPN APOC2 PLAAT4 NLRC4 LCNL1 NCR3 CRYBB1 PYCARD CALHM1 ABCD2 LILRB1 HLA-E VASH1 FKBP15 SPATC1 DGKZ CASP5 CARD8 SLA2 LSP1 ABCB1 CCDC88B KIR2DL1 CYTH4 MOB3A PTPRO CCRL2 TNFAIP3 ZYX HLA-B ADAMDEC1 CD7 P2RY13 TSHR ANK2 WNT1 AP1S2 ADORA2A ST8SIA4 GTSF1L HSF5 RHBDF2 PLEKHA2 EMP3 CASQ1 GTSF1 MYO5A OXER1 GIMAP1 AURKC TNFRSF13B HIC1 TMEM86B LRRK1 SASH3 CNR2 C3AR1 CD6 CYP27B1 NUB1 COLQ VCAM1 PTPN7 TMEM26 PIM2 RAB39A APOBEC3C KIR2DS4 CYBC1 MEOX1 CCDC141 SDC3 CCM2 SPIB ADAP2 SLAMF6 YPEL4 RASSF2 CSF2RB RIPK2 IL7R KCNMA1 TRANK1 ARRDC5 RGS1 SIGLEC7 EGR2 RGL4 HLA-F LINGO3 SLC36A1 BATF3 ZNF385A ADA2 GPR171 ZNF101 BATF RASGRP3 VNN2 RASSF1 GPR55 IFNG KIAA1755 CXCL9 AIM2 GPR19 CD300C SIRPB1 NFATC1 NME8 PRF1 GBP2 RGS9 PTPN6 EEIG1 PLCXD2 CCR5 CTRL LILRB2 ALPK2 RAPGEF1 TRIM21 ITGAM TTC24 CYRIA NFKBID PLEKHO2 ABI3BP ADGRE2 FLI1 CLEC4D ARHGAP22 SERPINB9 STAT5A PPM1M BLK CMKLR1 SOD2 MS4A14 MEF2B CD84 PTGDR LOXL3 MAP3K14 XCL1 CD80 NRROS ZNF267 CCL8 NCF2 HS3ST3A1 MATK LCP2 CCL3 IL22RA2 TNFSF14 TLDC2 NR1H3 TBX21 CD69 RNF213 GPNMB FCRL6 TICAM2 SSTR2 RELB CCDC88A BATF2 HSD11B1 CD74 IL10 APOL4 GH1 APOBEC3A CD19 IL15 FGL2 CD79B TCIRG1 SH3BGRL3 MS4A4A SAA1 TXK KCNK12 PLCL2 TCF7 GNB4 CDX1 ERMN ATP1A3 CXCL11 AMPD1 IRF1 KLRK1 ARID5A

Column: CTM2-10-319-s001.xlsx-LUAD_VENN-PD-L1; CTM2-10-319-s001.xlsx-LUSC_VENN-PD-L1
Caption: Supporting Information  Click here for additional data file
Genes (1437): PEA15 CDK17 TMEM236 BTN2A2 MPP1 CORO1C STAC RELB WDR76 SSPN ZYX CEP135 GSDME UBASH3B BACH1 BICD2 NCR1 ARID5A TTL PARP12 PPIP5K2 KLF10 HLA-C ARHGEF3 NETO1 HSPA6 NBN ZNF101 ITGAM MIS18BP1 SPHK1 ITGAX DOCK4 ACAP1 PAQR3 ITGA3 FGFBP1 IKZF3 NCR3 TBC1D10C CD209 CD226 APOBEC3C SRPX2 ME2 TPK1 NCS1 EDNRA CCR7 C1QC CD72 CCL3 CFLAR F13A1 VDR ITGB3 IL1A LNPEP SGTB PTPRO CCR2 PPARGC1B CASP10 OSBPL8 CRYBG1 MNDA PATL2 RASGRP4 PSMB10 ZNF683 CTSS KLHL6 AKAP5 SMURF2 ARHGAP20 ANO6 PLEK SLC2A3 CLMP SLC16A3 MYO7A PML APOL1 EPB41L2 ST3GAL2 RGS10 IL18BP CXCR6 TNFSF8 TMED7-TICAM2 CD40 EFHD2 FCRL3 ARSI FGL2 PRKCH GAS2L3 BIRC3 RAC2 KIRREL1 P2RY14 C3AR1 SIGLEC11 CPVL PLSCR1 TYMP G0S2 IL6 LY9 ADGRF4 RASSF4 AMPD3 TNFRSF9 CIITA MSR1 ARHGAP45 RECQL DMBX1 TGM5 FCMR SNAI1 SEMA3C BBX TMEM255A NRIP1 MCUB FCRL6 ARAP2 TNFAIP2 STAP1 TLR8 SASH3 OTUD4 RAB31 FGD2 HS3ST3B1 HCK TLR1 CSF2 APOL2 SP100 TFRC CATSPER1 STAT4 RAP2B CARD16 BNIP2 GAS7 MCM6 KLRC3 PFKFB4 TMEM150B ERO1A LILRA5 LILRB5 FCGR3A RALB CNTLN MEF2C CXCL9 FPR1 STX1B GPR141 HLA-DRB1 ARHGAP15 MYH15 TMEM229B PFKFB3 PROX2 CEACAM21 IFIT2 PI4K2A GFI1 MAP4 SLC36A1 GRB2 FHOD3 IL18RAP ALDH1A3 MMP9 PDCD1 RNF213 PLIN2 BTK SSTR3 ZFYVE26 LAT TMEM200A VSIG4 DCSTAMP GPR84 NCF2 BEND4 CSF2RA SAMD9 STAB1 SPATC1 LILRB1 HLA-DQA2 VIM HCLS1 MAFB PRDM8 IL15 ATP6V0D2 RGL4 RRAGC ARHGAP10 PDK3 GATA3 NAAA CD5 GMFG TIGIT CLIC4 NAV3 ARRDC5 SMTNL1 LRRC25 HLA-DQB1 NXPE3 BIN2 TAP1 DOCK10 LAX1 TRPA1 ENTHD1 GRAP2 STARD8 TMEM51 OSCAR ST8SIA1 AP1S2 RHOH PGAM1 PTPN12 LPXN TDO2 CYLD CCL25 SIGLEC7 ZNF430 CHD1 TSPAN32 PAG1 MRC1 WIPF1 IRF1 CD300E GRIP2 FCER1G FAT2 CMPK2 IL10 HAS2 SYK FAM3C PCED1B CCL4L1 EVI2B NIPAL4 TENM3 SAA2 LACTB PLA2G4C TLDC2 CCL7 TMEM106A RNASE6 APOE L1CAM HLA-DQA1 GNLY CYP4F22 C1QB CEP128 FYB1 TM6SF1 SECTM1 SLC37A2 CKAP2L MAMLD1 COTL1 FN1 STK10 ACER3 SIGLEC8 ZNFX1 ARHGAP18 AREG THEMIS PDE6G CD6 TRIM36 MFSD1 S100A8 FMO1 CHI3L1 RTN1 RUBCNL SLC2A5 DHRS9 HERC3 ACAP2 CD86 CASP5 KAT2B GPR137B PARP9 PCYT1A KIF2A SIRPA IRAG2 OAS2 LHFPL2 TRPV2 PSTPIP2 SAA1 LILRB4 MLKL TESPA1 SOCS1 IL9R WAS AGAP2 FYN SYT12 CRYBB1 CCL2 ABCD2 BHLHE41 CD14 FKBP15 SLC9A7 DPF3 CD27 SLC16A6 MMP14 MSC RASSF8 PTGER2 IL1B PTX3 GTSF1L EMP1 NEU2 THEMIS2 ACTB CCL5 CD96 CYTH4 NCF1 CYSLTR2 SETX IDO1 ADAMDEC1 DENND5A NKG7 CD101 RAP2A SLC2A14 MAN1A1 SERPINB8 MAPKAPK3 STAC3 VSIG1 HAMP ASAP1 PDPN CCR8 NEXN ANKRD44 GBE1 TLR6 NOTCH2 SMCO2 PTGS1 SH3RF2 RALGPS2 SLC4A7 MEFV FGFR1OP2 CTLA4 CD163L1 JCAD IFI35 ADGRE1 PGAM4 CTNNAL1 CD37 HDX EGR2 LCP2 ADAM19 KLF17 SH2D2A XRN1 SPI1 GGTA1 LAIR1 TMEM156 ITGAL SLC7A7 GAB3 LIPA CCSAP PLEKHO2 RAP1GDS1 ATP11C DIAPH1 ZBP1 EREG CD3E HAUS6 ACTBL2 FRMD6 CASP1 DEF6 GBP3 IL27 ITGB2 SLA2 CLEC4C CHST11 CXCR4 AFAP1L2 PILRA SLFN5 GJD3 CRLF2 ADA2 FAM78A SLCO2B1 TPM4 CSF1R APOL4 CX3CL1 CD3D ADAMTSL4 DCBLD2 HDAC9 MYO9B CALU TMEM52B MOSPD2 TMOD2 ZSWIM6 SLC71A2 TARP NFKB1 CORO1A PEAK3 LAG3 SPATS2L SLC25A40 SPTA1 CACNA2D4 TRIM22 CTSB RELT LCK SYT11 PTPN7 ICAM3 TCAF2 CD84 DGKH SNX29 DSE CD28 BRCA2 PRR11 CDH3 GBP5 WDFY1 NLRC3 HAVCR2 PLXNA1 SIT1 CD8A LRRK1 CSTA TLN1 ZNF831 STRN MFNG PGK1 MAP7D1 PSME2 LY86 CGAS IFIH1 VRK2 BEST1 GPR155 NLRC5 NUB1 MPO KMO HMOX1 SLAMF6 GIMAP4 SELL IL2RA EIF2AK2 PLEKHO1 FNBP1 PLCXD2 ELOVL6 CAP1 GPR68 PPP1R18 MARCO RADX NABP1 PARVG SHISAL2A APOL3 P2RY13 PXK CPED1 SHCBP1 C1R LUZP1 MCHR1 CLEC5A LOXL3 AKNA IFI16 FAM111B ADGRG5 KCNJ5 SAMSN1 HTRA4 NFATC2 CEACAM4 HLA-DMB P2RY1 OGFRL1 JAK2 MX1 CD2 STEAP1 IFI44 FPR3 AOAH RASA3 CCRL2 UTS2 RAB39A GBP4 CD80 RAB32 TMEM26 CYTIP RIN3 UBE2L6 OSGIN2 NLRC4 SIGLEC12 TNFAIP6 SIRPG DAB2 ITGA2 KLRB1 PLCL2 FEZ2 IKBKE CD83 KIR3DL2 MAP3K14 CTSC PRKCB RANBP6 PHLDB2 TMIGD2 TRIM69 KIR2DL4 CCL18 GNB4 CLEC12A IL3RA NACC2 FSD1 XIRP1 DOCK8 PSMB9 KIR2DL3 ACP5 RASA1 SERPING1 LYZ SH2D1A PSAP DUSP5 PIK3CG BLID MMP12 TIMP2 PAK2 NT5E CCDC90B TRAF1 PRAM1 CHST3 EHD4 HIVEP3 GAL3ST4 HRH1 CENPI NCF4 CLEC4E SIGLEC6 SLC8A1 GLRX SLC24A4 CNN3 FAR2 ERAP1 ELK3 PLS3 NCKAP1L ANKRD13A DNAJA1 S100A3 RAB42 IFIT5 CCL23 CMKLR1 CCBE1 LILRB2 GPR171 PALLD PARP15 PDZD7 DENND4C ATG7 CD52 MYD88 PMAIP1 CH25H TTC24 LCP1 SPRED1 GBP7 KLHL5 CD200R1 FCN1 SNX10 SIGLEC9 TNS3 FLNA CXCL10 ADAP2 TNFAIP8 SOWAHD DOK2 MELTF PLIN3 POT1 SLC12A3 RASAL2 USP15 SPOCD1 PYHIN1 APOC1 PPP1R12A DCLRE1B TGFB1 CD244 MORC3 CHRNA6 FGD3 NMI ARL6IP5 SIGLEC14 WDR44 AQP9 RASA2 SPOCK2 BCL10 RNASE2 APBB1IP MAP1LC3C ZEB2 GPR87 SH3KBP1 TRAF3IP3 ACTR2 IRF8 ALOX5 GBP2 GPR176 GLIPR1 RASGEF1B OASL MOB3A SLC9A9 MYBPC2 DMXL2 CAPG MXD1 IFIT1 ADGRE5 CLEC10A CLEC7A JADE2 TNIP1 JAK3 CCND2 GIMAP6 TLR7 CYBB PRR16 CARD9 ANLN LAP3 FCGR1A SAMD3 ST6GALNAC5 APOC2 RCSD1 ART3 DTX3L HLA-B TMEM86A VAV1 FOSL1 PDE4B LILRA6 LILRA1 HLA-F CCL4 SLA DDR2 TM4SF19 GZMK SLC25A53 AGTPBP1 JAK1 SP110 SRGAP2 IL18R1 USP25 APOBEC3D RIGI SNX6 GAPT SH3BGRL3 MYO3B BCAP29 HSD11B1 TRAF3 LOX CAMK4 LIMK1 SEMA7A MYBPH RASGRP3 CD7 SERTAD2 PDCD1LG2 CCDC141 SLC31A2 TAP2 TNFSF10 ATP6V1B2 MYBL1 FOSL2 ARHGAP30 GZMH APOBR SIGLEC15 IRF5 ADAMTS12 SERPINB9 MS4A6A APOL6 CD8B ARL11 TRAT1 ADORA3 BRIP1 HLA-DPA1 ST8SIA4 NOD2 PLEKHA2 ARPC2 NFAM1 CSGALNACT2 KCNQ5 LILRA3 DDIAS RGS18 SLAMF7 CCN4 SH3BP1 LHX1 SLC6A12 RASAL3 NUP62 UPP1 PLGRKT MAP7D3 LTA TOX2 NME8 FRMD5 TNFSF13B IRF4 PRF1 IL15RA FOLR2 EPHB2 TIFA MMP25 OSMR RHOF PRNP IL12RB2 CAST ZBED2 CCDC88A SLC16A1 ATP2C1 KLF6 NRP2 MS4A14 DST GIMAP8 KCNK13 ZAP70 IL12RB1 HS3ST3A1 DYSF CD33 CD74 CD44 KCNAB2 POLK IL7R CRLF3 KCNMA1 GZMA TAOK3 TNIP3 CAVIN1 FOXP3 TXK TBX21 GPNMB MAP3K2 FLT3LG XCL2 SLC4A1AP KLRC4 MMD SCLT1 SLC2A6 FERMT3 PPP1R16B IFI44L SLC9A6 UBD CRTAM MAF GNAI2 CCL26 GZMM FLT3 CEP120 PLA2G2D ATP8B4 TIAM1 MILR1 ETS1 SIGLEC10 TNNT1 CTSL CFL2 PIK3AP1 OSBPL11 LYPD5 GIMAP7 ELF4 BCL2A1 DPYD RBL1 NUP205 SPN DAPP1 ZNF699 PTGER4 KLRK1 SIRPB1 ADAMTS2 SAMD8 APOBEC3A HLA-E GNG2 PALM2AKAP2 SLC28A3 CD48 HLA-DPB1 FGR FOXN2 DPEP2 ITGA4 HVCN1 CCM2 HLA-G VNN2 DCK CR1 CALHM6 PLA2G7 GPR82 AIF1 TRANK1 SOD2 LY75 GADD45A C1QA PSMB8 IL4I1 FAS SLC2A9 SFXN3 GNA12 ANKIB1 EHD1 APOBEC3G SKAP2 TRIM21 CILP CST7 CD247 PSIP1 CCL11 ROR1 CIP2A NRROS HYCC1 ANTXR2 EVI2A SAMD4A GPR174 SAMHD1 HIF1A SYNE3 ZNF530 TMEM140 MAN2A1 MATK TMC8 GPR65 SRGN VOPP1 SIRPB2 SLAMF8 PTPRCAP GFPT2 ADCY3 P2RY12 CCL19 PARP14 MOB3B MOB1A TBC1D2B INSYN2B RUBCN SMC2 PLAU TIPE2 NPL HSF5 SLC1A3 TRIM14 LGALS1 GPR34 PIK3R6 ADGRF1 ADORA2A PLB1 SUSD3 FBXO32 PLAAT4 TNFRSF8 SDC3 TNFRSF1B CD300C ITGB7 POU2F2 CLEC12B GNA13 FMNL1 MICB PRXL2C TLR4 MCTP1 CLSPN KLHDC7B BATF2 IL2RG TNFSF4 ESR1 GM2A TREM2 KLRC2 IL32 ETV7 FAM124A TSPAN5 DNAJC5B GLIPR2 MPEG1 PIK3R5 OLR1 HK2 CCDC80 LYN PHF19 GZMB VCL HERC5 MT1H BCL11B PIK3CD CALHM2 CMTM3 CD163 TUBB6 IL16 FER HPS5 CASS4 TENT2 EPSTI1 PLXNC1 EPB41L3 CCR1 COL6A1 DOK3 PPP2R2B IFIT3 MS4A7 ASB2 TSC22D2 TUT7 DOCK11 NECAP2 PTAFR SLFN11 S100B IKZF1 NIN LAT2 TIPARP DDX60 CSF2RB NLRP3 UGCG CDCP1 PLAUR IL10RA CD180 UNC13D PTPRC LPAR5 CCDC71L BTLA FUT7 ARHGAP9 XAF1 IL22RA2 ADAM12 ARL10 GIMAP1 RAP2C ARHGEF6 WDHD1 CBL SCIMP ADORA1 JAKMIP1 TIFAB PSME1 RHOG TMEM38B WARS1 NAGK MT2A KLRD1 LAMC2 HK3 KLF12 STAMBPL1 CLEC2D SLC22A4 HLA-DRA RTP4 SH2B3 DNAJB14 CMTM1 KBTBD8 RSAD2 SLC25A46 GREM1 IL27RA PMP22 STAT1 SYNJ1 SLFN12 OR4C6 GPRIN1 DOCK2 SP140 LRRC8C CEP85L COLGALT1 ACTR3 FASLG BTN3A1 GMIP AXL GSG1 TAGAP FCGR2C KLRC1 P2RY6 TRPS1 B2M TCF19 GNGT2 GPR132 FBXL13 RESF1 SSH1 SLF1 GYPC RGS1 NFKBIE PGM2 BEND6 INPP5D MSN MTCL3 PTPN22 BMAL2 WT1 CYRIA CLEC6A PNPLA6 OSTM1 PIP4K2A OAS3 MCOLN2 CSF1 TICAM2 MAP2K1 GREB1L FRYL PREX1 IL1RN ICOS GPR18 RC3H2 FPR2 CD4 RGS19 KLHL18 BMP2K PLXDC2 ZNF804A DNAJC13 RTP5 OSBPL3 HRH2 HPS3 NCEH1 HERC6 CXCR3 RNF19A HIVEP2 CD300A DCANP1 TMEM121B COL6A3 SIGLEC5 GNA15 MB21D2 IL2RB PSTPIP1 MBP CTSW FCGR2B SLAMF1 KCNA3 SAMD9L FAP TBC1D4 MS4A4A NTRK1 PICALM OSM ZNF426 TGM2 IGSF6 GIMAP2 PPFIBP1 TYROBP NPC1 CYSLTR1 AIM2 FCAR ATP8B3 NRP1 CCL1 GPC6 UBA6 TMEM131L CARD8 POU3F1 AHNAK IGDCC4 FMNL3 RIC1 LILRB3 ATP1A3 SDCBP NEDD4 GPATCH2L CD69 UBASH3A GRIN3A SELPLG IL21R HTR7 ERCC6L2 TMEM273 PCDH7 CCL8 MAP4K1 CCL3L1 RGS20 RAB33A ZNF267 PIM1 ZNF100 SLFN12L QKI LST1 COL6A2 MYO1G GIMAP5 ITGA5 APOBEC3H STK4 STX11 ADGRE2 ABI3 ZFP36L1 TCL1A RAB30 LSP1 PLA2G15 GBP1 GPRIN3 CLEC2B HCST EOMES RHEBL1 PATL1 GPR183 PRDM1 CXCL13 MAX SEC23A P2RX7 NCK1 FLVCR2 ASGR2 PTGDR VSIR EMP3 TLR10 EMILIN2 UBA7 PIM2 ANXA1 MCM5 CD53 RNF149 CD70 IDS PHEX CAPZA1 PARVB ESYT1 HBEGF HFE SLC31A1 TGFBI LILRA4 HLA-A C5AR1 IL7 TGM4 RHBDF2 NAIP CASP4 ARSB CSK KCTD12 CST6 CCR5 CEP57L1 LYST SEMA3A ARF6 FCRLB ALOX5AP MDFIC BIRC2 BICD1 TNC UBE2E2 SIRPD SCML4 ELL ATP10A SH2D1B HAPLN3 DDO SPTB UHRF2 P2RY10 SMIM3 STK17A ITK PRKD3 IL21 ICAM1 DUSP2 RAPGEF6 CXCR5 DDX60L IGFLR1 HACD4 GIT2 CLEC4D MYO1F DNMT1 ZBTB32 SLC20A1 TDRD7 EBI3 PTCRA BTN3A2 IFI30 MFSD12 MYO5A CLEC4A BTN3A3 CD1D HLA-DOA TLR2 CD300LF EGR3 DNAJC6 SUCNR1 GBP6 TREML2 AVL9 TNFAIP3 RUNX3 BATF3 GPATCH11 FLI1 RIPK2 GLS PCNX1 LIMS1 SNX20 TRIM34 TEAD1 MXRA7 KCTD5 TSHZ3 CD109 CYP1B1 MITF MBOAT2 RAB8B SHOC1 LEPROT NTAN1 LAPTM5 SFMBT2 ATP1B3 RASSF2 STAT5A KCNJ10 CCR4 RELL1 TNIK CCL13 ITGAV ASPHD2 MET ARHGAP25 ABCA1 TMEM109 ATF7IP VCAM1 SIGLEC1 TNF IFFO1 JAML PVRIG CXCL11 PTPN1 IFNAR2 ITPRIPL1 PDLIM4 FCGR2A ZNF80 HLA-DRB5 IFNG SLC15A3 ADAM8 OPTN CD68 CD3G TFEC CCR6 ATP10D
